Source: Rummagene, which extracts columns of genes from supplementary tables. Genes are given as human symbols even where the study used another organism, and not in the table's order.

Genes (6): C2, THBS1, ELK3, C3, CD80, NDUFA2
Column: v1.xml-Table_4-Treatment; RA-OLF-D6RA03574D-s001.pdf-3-Fertilizer; v2.xml-Table_4-Treatment; RA-016-D6RA03574D-s001.pdf-3-Fertilizer

Paper: PMC13439622
